Source: Rummagene, which extracts columns of genes from supplementary tables. Genes are given as human symbols even where the study used another organism, and not in the table's order.

Genes (27): MECR, NXF1, EPDR1, LGALS3BP, SRSF2, HNRNPUL1, KPNA4, KPNA3, TMEM106B, ALDH18A1, EPB41L1, MRTO4, ANP32A, ADAR, ATP7A, FUS, SMCHD1, TPR, EWSR1, SNTG1, GPD2, TRMT61A, TRIM21, GMPS, SHROOM2, CCDC47, ABLIM1
Column: pbio.3001934.s012.xlsx-Fig_2a-Unnamed_0; pbio.3001934.s012.xlsx-Fig_2b-Unnamed_0; pbio.3001934.s012.xlsx-SFig_2a-Unnamed_0; pbio.3001934.s012.xlsx-SFig_2b-Unnamed_0; pbio.3001934.s012.xlsx-SFig_2c-Unnamed_0; and 1 more
Caption: Remaining data can be found in 'Supporting Information.' Quantitative data are in the spreadsheet **S1 Data**  Quantitative data underlying each figure with a tab associated with each panel in Figs 1–4, 6, S1–S3 and S6.(XLSX)  Click here for additional data file

Genes (1355): RPL24, RPLP1, CLTC, CPSF7, RPL6, BAG2, GBA1, H2BC4, APOD, TPR, HSPA14, GANAB, B3GAT3, NCLN, ACTR3, SRC, PKM, SUCLG2, CHID1, VIM, IQGAP1, PRMT1, EEF1B2, PLCD3, BCAS2, NOP2, ARPC3, SF3B3, MYO1B, CHCHD3, MRGBP, BTF3, SEMG2, DHX9, FNDC3B, CYC1, MCM4, PDIA6, H3-4, RPL9, UQCRC1, TJP1, EIF2S2, SYBU, BCAP31, RPL12, ATP5F1C, MPST, IDH2, ZNF609, YWHAB, EIF5A, RAB1B, ANXA4, ERLEC1, SEC11A, HMGB3, LAP3, HNRNPD, MTHFD1L, STAT1, CAPZB, AIFM1, PPA2, CBX3, HCK, KPNA3, TST, HADHA, KRT8, SDF2, NASP, ESCO2, EPB41L2, NLN, DDX23, RTCB, SUB1, FBL, MANF, MYH2, ERP29, CPSF6, ILF3, POGZ, YY1, OPA1, ISOC2, PSMD1, MRTO4, ARRB1, DLD, EEF2, GOLGA3, ATP5PO, P3H1, TOP2B, DBN1, ARG1, SMU1, HACL2, RNF40, COTL1, FGF2, GAPDH, SUCLA2, IDH3G, AKR1B10, SEC63, FABP5, HARS1, DBT, RAB7A, PSMD4, WARS2, EIF3H, CTNNA1, RPS27, AIMP2, IARS2, CYCS, H1-2, HSPA8, CUL4B, ORC3, SPRR1B, PCBP1, PDS5A, ACTR3B, ME2, RAP1A, AP2A1, EIF3G, RBM3, ATP5ME, LACTB, COQ9, S100A13, PSMC2, HNRNPH1, CUTC, IGF2BP3, PON2, PDHB, PGRMC1, UBA1, PRDX4, MAP1B, EMG1, AFG3L2, MAT2A, EIF3D, KPNA4, NHERF2, HIBADH, PIGR, PMPCA, HNRNPAB, ATXN2L, TCERG1, ADPGK, ESYT1, SLC25A4, RPS27L, DCD, MTDH, PPP1CA, LBR, ECI1, KRT77, SERPINB3, CTNNB1, HDHD3, PSMD6, RPL7, PSMD2, SAP30L, CALR, ANXA1, NDUFA10, GFM1, HIBCH, ALB, PC, HSPA9, PIGK, PAF1, SERPINB4, MICU1, KLK7, AK2, IGF2BP1, PTGS2, RIGI, EIF3C, LDHB, ZNF207, HAL, ITGB5, ASPH, TRMT10C, AGR2, ISG15, CAPRIN1, LMO7, ESYT2, SMCHD1, DDB2, TMED10, ATP2C1, MAT2B, NCAPH, NUP155, TXNRD1, TMEM120A, GTF3C3, KRT5, H2AC7, SPRR2D, MYL12A, THOC6, NME1, EEFSEC, KRT13, GULP1, DSP, ERAP1, CYB5B, MSH2, FADS2, CELF1, PTBP1, TM9SF3, AP3B1, NOLC1, CRAT, PEF1, FLOT2, PKP1, DNAJA1, KRT85, CALML5, KRT3, CD9, SERPINE2, MGST1, PDXK, SRRT, MTREX, H2AC4, S100A11, BAIAP2L1, OASL, GTF3C4, MRPS22, INTS13, SLC2A1, NUMA1, SNRPD1, HTATSF1, YWHAQ, RBM8A, PEX11B, POLR1F, ATP2B1, MAN1B1, DNAJA3, PDCD6, RPN1, HRNR, ALDH1A1, ACADSB, EMC1, HSPE1, EIF3L, DYNC1H1, NFIC, CASP14, PDIA4, PSMC3, MTIF3, TMX2, NHP2, PHF5A, SEPTIN2, KRTAP11-1, KHSRP, SUPT16H, SLC67A1, MDH2, ALDH3A2, MRPS34, BUB3, TAGLN2, MYO5A, IGLL5, MSH6, EIF4E, TBL2, TALDO1, SLC25A10, PNPT1, RPS13, PIP4K2A, DHX15, VMP1, CD63, MCCC2, RPLP2, KRT18, VCL, RPS3, USP7, BRD3, EPB41L1, DDX17, IMMT, ACO2, MTHFD1, YIPF5, SIN3A, KPNA1, ZC3HAV1, SRSF3, CLPTM1, TBL3, RAB11A, DUT, EIF3B, EIF3F, PMPCB, CAVIN2, HSPB1, CCT3, MPHOSPH8, HAGH, HMGB1, CRYZ, RPS2, CD44, PSPC1, KPLCE, SNX9, GALNT7, NCCRP1, HCFC1, GLUD1, SCFD1, HNRNPR, MFAP1, FGB, NQO1, MATR3, TOMM40, STIM1, EIF2AK2, PUF60, CD151, EIF5B, RPAP3, TEX264, S100A9, SMC3, NUCB2, ATP5PB, KRT9, FUS, PLEC, SRPRB, QARS1, SMC4, KIF2A, NCKAP1, RPS17, LRPAP1, ARPC2, RPL18, PREB, EIF4A1, S100A7, VARS1, FMR1, EIF3J, RPS6, SLC25A1, TGM3, CTSV, KARS1, NIPSNAP2, RRP1B, RPS24, RPS28, DARS2, SYNGR2, CSNK2A2, ITGA6, RPL37A, KRT14, FKBP9, PGRMC2, MRPL39, DDX5, HNRNPUL2, TMEM205, SMARCA1, ART4, TAP2, FCGBP, ATP5PD, AZGP1, NCEH1, PGD, TPM3, HNRNPA3, TFAM, MRPL1, KRT10, RFC3, EIF3CL, TUFM, PSMA5, PHB1, MID1, CAND1, CA2, UQCRC2, LONP1, KPNA2, PSMC6, EPHX1, RPL31, DSG1, WDR55, PDLIM1, ERO1A, FTL, DDX52, SARNP, AGPS, TCEA1, SLC3A2, APMAP, SSBP1, EWSR1, TOR1AIP1, ARF5, PUS1, EXOSC3, RAB10, EIF2S3, SCARB2, CTSD, PPIA, PRDX3, HSP90AB1, AHCY, BAZ1A, USP10, HYOU1, EPRS1, TNPO1, EIF2D, STAU1, CD46, CAT, ALDH18A1, DTX3L, STX4, FXR2, RAB21, HNRNPUL1, RIOX1, CTNND1, CAPNS1, MYO6, FKBP4, KRT4, MTFMT, LDHA, SSB, TMTC3, TAPBP, HNRNPK, RTRAF, PFKP, MCM6, WDR12, LASP1, KPRP, ALDH1B1, FXR1, CMAS, ABCD3, BAX, PES1, ATIC, SND1, DDX1, HSPA4, MACROH2A1, DNPEP, CYP4F2, ACTR2, SDF2L1, CSTF3, PSMB2, FAF2, SSR4, SNRPB, TPM1, STMN1, DHX16, RPS20, HADH, CSNK2B, SPRR2A, KRT25, TAOK1, TKT, LORICRIN, SF3A1, HSD17B12, RPS27A, MYH1, RPP14, SRPRA, CTBP2, PGK1, FN3KRP, CCT4, CTSZ, KRT19, MYL1, TCP1, RPS25, TFRC, KRT31, PRSS1, LGALS1, SPTLC1, EEF1D, RPL8, ALDH2, PCBP2, EED, FLG2, RRP12, TLN1, RFC5, NPTN, ACTB, SEL1L, MTPAP, SEC61B, EIF3A, KRT71, PABPC1, PHB2, S100A8, EIF5, RNF20, CBR1, ARF1, CPOX, BLMH, NSUN5, HMOX1, RFC2, FAU, FUBP3, TPM4, TMPO, HACD3, RAB14, LAMA5, DNAJC10, GDI2, RPS4X, HINT2, RRAS, HADHB, SEC24C, HTRA2, LSM12, CA12, FARSA, EIF3I, G6PD, PLOD3, PIGU, ITGA3, SLC25A5, HNRNPU, SPTAN1, ZNF326, AKR1C3, DARS1, RBM14, MRPL28, WDR44, NACA, SBSN, XRCC6, POLR1E, RPS10, ALDH5A1, EIF2B4, MIF, NPC1, TPI1, TRMT1L, LARS1, P4HB, RBBP4, SF3A2, HNRNPL, FLOT1, CCT5, PSMA7, FH, PSMC1, SMC1A, RPL22, AHCTF1, ITGA2, MRPL18, MARS1, HNRNPH3, PDIA3, KRT24, MESD, FUBP1, MDH1, ZC3H14, PSIP1, MRPL23, THRAP3, EEF1A1, SF3B2, POLR2E, SBNO1, ELOA, ERMP1, BLVRB, MRPL21, C1QBP, EGFR, PCNA, POR, DDOST, LRRC59, GTF2F1, WDR48, LRPPRC, SDCBP, SYNCRIP, HNRNPC, LPCAT1, ETFB, CDC42, TMCO1, RHOG, PRDX6, AHNAK2, ERH, M6PR, TMED3, MUC5B, FKBP1A, GSDMA, RPL3, PA2G4, PPP2CA, PSMA6, NAA10, RPL14, PPP1R9B, TMEM43, PARP1, PLEKHO1, GLG1, CKAP4, CPS1, DHX29, U2AF2, FTSJ3, HDAC2, PSMD11, LRRFIP2, STAG2, RAB5C, WDR43, MYH10, RPL38, DSC1, MCM5, GPHN, ATP7A, ACOT1, MYH6, APEX1, HSP90B1, PSMB4, LPGAT1, ERCC3, ERP44, SMARCA5, IDH3A, NUDT21, EMC2, ASAH1, RPS15, VAPB, COL14A1, RPL5, IBA57, AHNAK, RFC4, HMGB2, RPSA, UBXN4, CCAR2, SLC4A5, TERF2IP, ARL6IP5, RRBP1, KLK10, GPI, DDX3X, HSPA2, ECHS1, ADRM1, VAT1, TMED9, HNRNPA0, IDH1, BOD1L1, DDX46, SPR, DECR1, DNAJC2, RPL23, USO1, DSTN, WDR5, LCN2, CCT7, RPL22L1, CYB5R3, INF2, ECH1, HMGA1, SQOR, RBM15, SERPINB1, MRPL44, MISP, RPS8, SDHA, SMARCC2, ARRB2, NIPSNAP1, ZFR, TUBB3, HS2ST1, RAB11FIP5, MICU2, PRC1, CCAR1, AIMP1, KRT6B, COMT, MYOF, RRAS2, PSMD8, COPG1, CNTN1, DPYSL2, IDH3B, FKBP11, DPM1, ATP2A2, ACTR1A, LRRC47, XRN2, HSPA1A, PYGM, SLC7A5, TOP1, SRSF2, SART3, RPL7A, KRT80, ZNF787, KRT84, GNAI1, SLC25A3, SERPINH1, EHHADH, NUCLEOLIN, DECR2, CAPZA2, SERPINB12, ALYREF, PLXNB2, ABHD12, AARS1, KPNB1, VCP, CDC73, PSMA3, UFL1, TOP2A, FASN, ANXA2, ATP1B1, ANXA7, RBPJ, DDX21, OLA1, UNC93B1, AP2A2, KRT17, MCM2, CERS2, UTP6, HDGFL2, EIF3K, RPL17, ACOT9, SART1, PPIB, ATP5F1B, KRT81, TMOD3, GGT1, DLAT, S100A10, NAA15, CAPG, SFXN1, HEXB, CRNN, AUH, ILF2, ANTXR1, C8orf82, GLRX3, CORO1C, DENR, CPNE3, SEC61A1, LMAN1, DDB1, DSC3, CTNNBL1, PSMD12, CHD4, RPS15A, CLPX, REEP5, MYO1C, DHCR7, KTN1, SRP14, VDAC1, KDSR, EIF3M, PARP9, RACK1, HLA-A, PRDX1, ERLIN2, RBMX, FLNB, LMNB1, NOMO1, SRSF1, TGM2, MECR, CACYBP, TOMM70, ITGB1, TAP1, ABCC2, KRT79, SNRPF, PSMB7, MVP, OGDH, TRMT6, PTBP3, NAPA, MKI67, PNO1, VAPA, MSN, RBM4, UHRF1, NMT1, ACTC1, RDH11, SLC27A2, ADAR, NSUN2, CCDC47, STT3A, GNB2, RPL11, AP2B1, EFTUD2, PRPF8, BSN, RBM6, S100A6, ACSL3, NDUFV1, RPS18, RAD21, PDHX, KRT6A, HM13, HSPA5, TRIM25, ABCC1, CLPB, SMAD2, RPS3A, YWHAG, B2M, LLGL2, CAPZA1, ATP5F1A, PRDX2, RCC1, ACADVL, SCAMP2, HSD17B10, PITRM1, FAM91A1, RUVBL2, LGALS7B, RPS19, ABLIM1, TXNDC5, HELLS, SOD1, DNAJC3, PALLD, LMNB2, ACAT1, SFPQ, BSG, EIF4G1, UBTF, JUP, EIF4A3, PBXIP1, AHSG, STT3B, GNAS, EEF1A2, PLD3, TRIM28, GSR, TRAP1, DIDO1, MYO18A, RAD23B, PDAP1, CTSB, PON3, CCT2, SHROOM2, MLEC, HNRNPF, NUDCD1, A2ML1, NARS2, ACADM, NPM1, HNRNPA2B1, MYH4, PLEKHA6, RPLP0, LGALS3BP, HSP90AA1, OSBPL8, SUCLG1, ST13, SLC1A5, F11R, ALCAM, RALA, SYT1, ACSL4, TREX1, METAP1, SSR3, SOD2, PGAM1, ATP6V1B2, BASP1, PABPN1, PRKDC, MAGT1, ACTL6A, HK1, TUBA1C, RPS5, EIF2S1, PIP4K2C, SUMF2, KHDRBS1, FIP1L1, G3BP2, PTCD3, SRSF4, SYPL1, VRK1, ATP5MF, TUBB, MYH9, VDAC2, TARDBP, NARS1, ACLY, POLR1A, INTS3, SQSTM1, EZR, RFC1, RPS7, CHTOP, CRNKL1, MRPL43, RAB18, SNRNP200, MRPL48, ACTN1, SRGAP2B, PRPF3, STIP1, TGM1, POF1B, SF1, PCYOX1, ENO1, EMD, FDXR, RPL35A, KMT2A, CKM, SRP68, FSCN1, SURF4, METAP2, LRRFIP1, CCDC124, H2BC3, SHMT2, PIP, APOL2, LGALS7, PLSCR1, KRT78, XRCC5, GSN, CREG1, MRPL14, STOML2, TRIP12, VTI1B, GNA13, KIF5B, PSMD3, CEACAM6, ACAA2, OAT, DYNC1I2, GLS, GNL3, CNPY2, DDRGK1, SEMG1, TRMT61A, NONO, PLCB4, LMNA, FAM3C, TPM2, RAB13, SRSF9, FAM120A, DNAJC1, CPT1A, DPYSL5, KRT82, PRPF19, YBX1, POLDIP2, DNAJA2, ECM1, PSMA1, VRK2, SEC31A, PRDX5, GRHPR, CTSL, IFIT2, SERBP1, TUBA4A, RDX, MRPL3, TSFM, RPL23A, SHANK3, FDFT1, RIOX2, CYBA, FLG, HDAC7, RBBP7, RAB1A, HDAC1, SPATS2L, LDLR, POLR2C, RSF1, LYZ, EIF6, ERGIC1, RARS1, PRPF4, WDR36, TSPAN6, DKK1, BTF3L4, CCT6A, PFN1, PTRH2, RTN4, EIF1AX, KRT2, RHOC, CAPN2, MYO1E, AKR1C2, HNRNPM, POFUT1, AKR1B1, TIMM50, XRCC1, DLST, ATP1A1, ANXA11, LMAN2, TUBB4B, UCHL1, GSTP1, EPDR1, FHL2, NECTIN2, CANX, UGDH, NSDHL, DTD1, CENPV, KLHDC4, PLP2, CLIC1, PSMA4, ITGAV, SSRP1, SF3B1, RAD50, FLNA, HSDL2, MBOAT7, ANP32A, CPA4, LSM4, SNRPD3, IFI16, RAP1B, SARS2, HKDC1, PDIA5, GTF2I, MED4, SFN, DGKI, SCD, PRKCSH, SF3A3, LACTB2, PSME3, NAT10, NFS1, GALNT2, HDLBP, SNRPD2, SGPL1, CFL2, APTX, TRAM1, GOT2, IARS1, MUC19, ANXA6, MRPS35, SNRPE, ANXA5, DKC1, G3BP1, MCM7, EXOSC6, SPTBN1, RPS12, PACSIN2, EEF1G, HSD17B4, DDX39A, EXD2, FARSB, ETHE1, COLGALT1, PCLO, ELAVL1, PRPF6, RPS11, TECR, GPD2, ETFA, PRPF31, PPP2R1A, HBS1L, RBM39, CYFIP1, RPN2, CCT8, HDGF, GNB1, TMEM106B, RPL30, TMED7, PNKP, CNP, ARPC1B, RPL4, SPINT2, ALDH3B1, DDX47, SMARCE1, NUCB1, ATRX, RPS14, UTP4, TMED4, POLR1B, ACTN4, PARK7, CS, RPS16, GRSF1, KRT1, HSD17B11, PABPC4, IK, PRKCA, LIG3, EIF3E, SUZ12, SEC22B, DNAJB11, GOLT1B, NUDC, TMX1, HNRNPA1, SLC16A1, SNTG1, KRT86, AIDA, SYNE2, MMGT1, ATL2, TFB1M, TARS1, CFL1, MRM3, ALDH7A1, PSMC5, SEC62, SRP72, LGALS3, RCC2, FLII, CHAF1B, MCM3, PSMC4, TMEM109, YWHAZ, TRIM21, RPL10A, RUVBL1, CDC5L, MYL6, PDHA1, EEF1E1, HARS2, CD59, ALDOA, CAVIN1, POLR1C, PPIF, NPC2, LAMP1, KRT16, RBM10, PSMB6, CKAP5, DIABLO, DAZAP1, KIF4A, PTGR1, SNRPA1, KRT7, RPL15, KIAA2013, PLOD2, UACA, CSNK2A1, AP2M1, SDR9C7, L2HGDH, RRP9, UGGT1, TXN, HSPD1, CHLSN, ALDH3A1, GRN, MT-CO2, HBB, HNRNPH2, STOM, SCAMP3, GSTK1, FKBP3, MUC6, RAN, DDX39B, SLC35F6, PLRG1, SLC25A6
Column: pbio.3001934.s007.xlsx-a-HGNC
Caption: **S1 Table**  PB2 interactors identified by ICC-MS.WT or K627E PB2 was purified from infected cell lysate via immunocompetitive capture. Specific interactors were identified by ICC-MS (tabs a-c, pilot experiment tab e) and cross-referenced to prior MS studies (tab d).(XLSX)  Click here for additional data file

Genes (885): SNTG1, ACTR3B, HDAC1, CD59, KTN1, TRIM28, MCCC2, DAZAP1, ATL2, CRYZ, EIF6, KRT3, KRT17, IFIT2, KRT9, PSMA7, AZGP1, SYNGR2, HSPD1, LCN2, DDX17, PBXIP1, SEC61A1, SF1, IGF2BP3, SSBP1, CAPG, S100A9, TUBA4A, OGDH, TUBB4B, PRDX4, HDLBP, LPGAT1, FAM120A, CTNNA1, RPS16, ATP1A1, RPN1, SRSF4, ALDH5A1, LMNA, EIF4A1, RPL12, FLG2, NPTN, RPL10A, MYH4, RBBP4, SEL1L, FUBP1, CTSB, SERPINB12, MYO1E, IDH3B, PCNA, HSPB1, CA2, RAP1B, CD63, MARS1, CAND1, SF3A1, STX4, MISP, FLOT2, TAP1, A2ML1, CAPRIN1, FASN, CD44, PSMC3, STAT1, FMR1, PON3, RAB1B, VDAC1, SRP14, CPA4, LRRFIP2, KRT25, HACD3, APMAP, NONO, HNRNPC, HSPE1, LONP1, FUBP3, RPL4, LORICRIN, DDX5, KPNA4, ANXA11, GLG1, TPI1, KLK10, TALDO1, ASAH1, HSPA9, AHNAK, RPS25, CLTC, PON2, SLC67A1, HAGH, UTP6, PSMD12, CORO1C, HACL2, FLII, IQGAP1, STIP1, HNRNPA3, CKM, RPL7, UCHL1, TPR, PPIF, LDLR, PGK1, SUMF2, ITGAV, RPS15, TGM2, MPST, RBM39, TMX2, HNRNPK, SSB, PYGM, CPS1, ACAA2, NECTIN2, MCM4, CNTN1, SCFD1, DSC1, CYB5B, DHX15, IDH1, FKBP9, ACOT1, SLC25A5, PTBP3, DNAJA3, GSN, RPL15, USO1, FADS2, SPTBN1, DIABLO, SHMT2, AKR1C2, HNRNPAB, RAB5C, NPM1, RPS3, ECH1, CAVIN1, GNA13, MDH1, STIM1, LYZ, EEF1B2, VARS1, RPL24, RTCB, KRT77, PRKCSH, CAPN2, MAT2B, PGAM1, C8orf82, SMARCA1, PDIA6, CTBP2, TLN1, PABPN1, GNB2, FARSA, SLC35F6, OPA1, PMPCA, NME1, ATP5F1C, ATP5F1B, MSN, ATP5PB, ACSL4, DGKI, RBMX, GPI, DDX21, RARS1, PSMD2, PTBP1, TRIM21, PSMB4, ABHD12, PLEC, KRT82, CDC42, PSMD6, PSMA1, PUF60, KRT31, KRT6A, B2M, PALLD, ANXA2, PDHA1, KRT5, PSMC6, JUP, ACTL6A, HRNR, GLUD1, FLNA, NASP, PTCD3, MATR3, SPRR2D, DPYSL2, TST, RPLP0, SQSTM1, ACADVL, MRPS35, RBM8A, ACADM, PSMB6, KPRP, GNB1, NCEH1, PDIA3, SRSF2, NUMA1, RPS2, PTGS2, ACSL3, IGF2BP1, AK2, AKR1B1, GTF2I, NIPSNAP2, RPL8, LSM12, ERP44, TOR1AIP1, RPL14, RAB11A, RPL17, DSC3, GSDMA, ILF3, SBSN, GRSF1, P4HB, DARS1, EIF2S3, SPINT2, KPLCE, LGALS3BP, LMAN2, PRDX1, VCP, PFN1, KRT10, NCLN, TUBB3, SYNCRIP, HSPA2, HDGF, MYL12A, COLGALT1, ACTN1, PLOD3, KRT6B, TFRC, TOP1, DNPEP, SF3A3, MUC5B, RRAS2, FBL, FDXR, PDXK, IGLL5, MYOF, CAT, PRKDC, HSPA4, POF1B, CCT5, TRAP1, EIF3I, NUDC, FH, ETHE1, AGPS, CAPZB, PPA2, GRN, SMARCC2, NARS2, CTNNB1, KRT86, TXNDC5, CTSD, ACTB, ART4, MYH2, RPS7, HNRNPUL2, PRDX2, PDHB, EPRS1, PRMT1, MRPL39, PA2G4, TCERG1, ALCAM, SNRPD3, IMMT, OLA1, AHCY, SLC3A2, HSPA8, IDH3A, CREG1, PKM, CRNN, SCD, KHSRP, SARS2, MAGT1, SYPL1, ATP7A, SUCLG2, COQ9, ATP2B1, MCM6, TSFM, CASP14, KRT78, FGB, VCL, TARDBP, ANTXR1, PSMC5, RPL30, RAB21, RIOX2, SDCBP, PSMD3, DECR1, ECM1, DHCR7, NOP2, HNRNPH3, TXNRD1, ABCC1, MYO1B, FDFT1, RCC1, SCAMP3, SLC25A3, HKDC1, HSPA1A, P3H1, TMEM106B, LRRFIP1, FARSB, PKP1, PIGR, YBX1, HNRNPH2, PHB2, PMPCB, EIF3CL, KRT19, MCM5, GPD2, SCARB2, PLSCR1, CPT1A, RAB7A, CANX, DECR2, HNRNPM, HNRNPUL1, APOL2, EXOSC6, PPIB, HSP90AB1, OASL, MYH10, VDAC2, KRT84, EEF1D, ITGA6, SLC2A1, CTSZ, HNRNPA1, ALDH3B1, AIFM1, ATP5F1A, RUVBL2, PSMD4, USP10, ANXA5, HNRNPR, EMC1, TOP2B, THRAP3, TNPO1, MUC19, PSMA5, GSR, ANXA7, AGR2, NIPSNAP1, ERGIC1, SLC7A5, PRSS1, TXN, FLOT1, MCM7, AIMP2, MDH2, RPL18, MACROH2A1, DCD, MAT2A, ANP32A, DNAJA1, HSP90AA1, ITGB5, ACO2, RRBP1, POFUT1, POR, BASP1, MYL6, ACTR2, IARS2, UQCRC1, GBA1, RAD23B, NUCB1, RPN2, SERPINB1, CEACAM6, ADRM1, EMD, FLNB, RPS20, KRT13, ERLIN2, HEXB, DSG1, SFN, SURF4, ALYREF, DHX9, TRMT10C, NUDT21, CLPTM1, ME2, PSMC4, SERPINH1, HNRNPH1, ISOC2, ACTC1, ATP1B1, VIM, ADPGK, CD151, SUCLA2, AKR1C3, ERH, PIP, FCGBP, ETFB, STAU1, CCAR2, TBL3, PBRM1, SPTAN1, MIF, TAPBP, TUFM, PDIA4, SRC, DYNC1I2, ATXN2L, ITGB1, AP2A1, RPS13, EIF3F, ACOT9, RBM10, KRT18, UNC93B1, GALNT2, H2AC7, PNPT1, HCK, DLD, FXR1, LMNB1, ALB, BCAP31, HAL, CPOX, CPSF6, DBN1, KRT80, HNRNPL, TOMM70, RAB1A, ECI1, MYO1C, GFM1, YIPF5, TMED4, ALDH1A1, TSPAN6, HTATSF1, PLXNB2, AARS1, TPM2, CYP4F2, UFL1, CCT8, FABP5, LAP3, CCT7, CD46, ERO1A, MYL1, RPL3, UGGT1, HNRNPD, HADHA, SUPT16H, SYNE2, CNP, KRT79, PGRMC2, NSUN2, MCM3, MT-CO2, H2BC3, HMGA1, RBM4, CLIC1, RAB14, COMT, RPS27L, PSMD1, PCLO, TGM1, HBB, SSRP1, DLAT, ENO1, RPL7A, LDHB, KPNA3, YWHAZ, EMC2, EZR, CLPX, DDX3X, PLOD2, LMAN1, SDR9C7, HK1, APEX1, PARK7, LDHA, PABPC1, MVP, G3BP1, SLC4A5, ATP6V1B2, STOM, HM13, KRT14, FNDC3B, DDX1, SFPQ, HSDL2, G6PD, TRIP12, KRT7, ATP2C1, INTS3, GOLT1B, PRPF19, DSP, KRTAP11-1, PITRM1, ALDOA, BUB3, RPS17, RPL11, ITGA2, ALDH2, HSPA5, SF3B1, PCYOX1, WDR43, SPRR1B, HNRNPA2B1, XRCC5, EEF1G, SRPRB, YWHAG, LRRC59, KPNA2, RPL23A, ACTN4, ETFA, CA12, GOT2, ATP2A2, PSMA4, KRT8, EIF2S1, EEF1A1, CERS2, PSMB2, UGDH, CCT2, S100A8, ECHS1, CSNK2A1, SLC1A5, COL14A1, MRPL3, PLP2, TMOD3, ALDH1B1, CALML5, ALDH7A1, CTSL, ITGA3, EPB41L1, TUBB, CALR, EIF2S2, KRT2, AKR1B10, NUP155, ADAR, TM9SF3, YWHAB, NFS1, WDR12, PSMD11, ILF2, RPLP1, MTHFD1L, RACK1, MSH2, FAM3C, ELAVL1, SDHA, RPS3A, RPL22, PGRMC1, RAB10, PCBP1, CCT4, RPL23, ACAT1, EPHX1, SMC1A, LGALS7, RHOG, GGT1, ASPH, KRT16, GLS, ARG1, HSD17B12, RPS18, POLR2C, HIBCH, TCP1, CAPZA1, XRN2, CBR1, GRHPR, HNRNPF, TGM3, ERP29, S100A6, DPYSL5, SRRT, HNRNPU, CFL1, DNAJA2, LGALS1, ALDH3A1, HADHB, PLD3, RCC2, SF3B2, KDSR, HDHD3, TMPO, RPL6, CCT3, TPM4, TAP2, C1QBP, CELF1, KRT71, EIF3L, HSD17B4, YWHAQ, GSTP1, EIF3D, ESYT2, CRAT, PSME3, CCT6A, RPS14, LASP1, LGALS7B, CS, NLN, CAPZA2, IARS1, RPS5, PRDX3, MTHFD1, LACTB2, HSD17B10, NCCRP1, NACA, INF2, PSMA6, TMED9, PARP1, SERPINB4, TMX1, ERLEC1, CYB5R3, LMNB2, EGFR, ANXA4, SHANK3, LAMA5, CTSV, RPSA, SRSF3, MLEC, DDB1, ACLY, RPS19, PC, SUCLG1, MBOAT7, PSMC1, ESYT1, CTNND1, GANAB, SLC27A2, AIMP1, RPS27A, FUS, FN3KRP, RAB18, TBL2, KHDRBS1, MYH9, SF3B3, HMOX1, HCFC1, HIBADH, MAN1B1, STOML2, EWSR1, EIF4A3, ANXA6, RPL35A, NOMO1, TMEM109, OAT, LGALS3, SRSF1, PHB1, KLK7, NUDCD1, ATP5PO, ABLIM1, RPL5, IDH2, SNRNP200, SFXN1, ANXA1, GAPDH, SND1, H3-4, H1-2, PPP1CA, XRCC6, CKAP4, APOD, ALDH3A2, SQOR, DARS2, SERPINB3, FKBP4, BLMH, SPTLC1, ERAP1, SART3, LAMP1, KRT1, NQO1, KPNB1, QARS1, SSR3, RAN, NDUFV1, EEF2, DDOST, PCBP2, RTN4, RBBP7, EIF3E, NSDHL, LRPPRC, NAPA, HNRNPA0, TMED10, ALDH18A1, KRT85, SLC25A4, ERMP1, RPS4X, VMP1, HSP90B1, MCM2, BSG, MYH1, DUT, POLDIP2, UBA1, S100A7, PSMC2, PPIA, RUVBL1, HLA-A, LMO7, KRT4, CCDC47, FXR2, RPS11, SEC31A, NUCLEOLIN, UQCRC2, PSPC1, TKT, HYOU1, DDX39B, AP2B1, PDHX, SERBP1, IDH3G, GALNT7, POLR2E, NPC1, SCAMP2, GNAS, PGD, EFTUD2, KIAA2013, RDH11, DLST
Column: pbio.3001934.s007.xlsx-b-HGNC

Genes (1161): HNRNPH2, DHCR7, CDC5L, ALDH2, TMOD3, BAIAP2L1, CS, GTF2I, SLC27A2, TMEM43, CSNK2A2, GLUD1, FKBP3, SNRPA1, NPM1, DHX9, ILF3, CLPB, FLOT1, TIMM50, TMED10, SSRP1, RBM15, ALDH1A1, DDRGK1, NOP2, DBT, PARP1, FLG2, KRT13, PFN1, DUT, STAG2, TBL2, ESYT2, FAM91A1, PSMD11, RHOC, SMARCA5, ARG1, LORICRIN, RPS25, SRRT, H3-4, RTRAF, FNDC3B, YBX1, GSTK1, SLC25A5, EIF2AK2, CCT8, HDAC7, RPS12, LACTB, PBRM1, RCC2, INTS13, GLS, RFC5, FASN, RPS18, HNRNPA1, VAPB, MED4, PRDX1, APEX1, RRP9, SYT1, TEX264, MYO5A, MAGT1, NAT10, EIF3J, STOML2, DDOST, ISG15, BRD3, MYL6, MRM3, CHD4, KRT9, KRT6B, RPS14, CLTC, SHMT2, HDAC2, CD44, TMEM120A, NSUN5, GOLGA3, CREG1, ACTL6A, COPG1, GRSF1, SEMG2, RDH11, RPS8, TAGLN2, ELOA, KARS1, RIOX1, POLR1B, ANXA5, EFTUD2, ALYREF, SLC25A6, RAB11A, CAT, MVP, PRSS1, H2BC4, ALDOA, SEC31A, PPIB, BCAP31, CNTN1, TKT, ISOC2, IDH1, PPP2CA, SNRPD3, EED, HSD17B4, HSPA14, TCERG1, KPNA2, B2M, METAP2, RPLP1, RBM6, HSPA8, ACTR2, MISP, TJP1, OSBPL8, VDAC1, ZNF326, SMCHD1, MYH10, ARRB2, KRT5, POLR1F, TARS1, RAN, DDX46, PSMB2, ACSL3, HTRA2, MYO1E, MMGT1, RPS20, DLST, SYBU, PPP2R1A, CRAT, LAP3, DDX1, LMNB1, EXD2, PSMD2, SARNP, TRMT1L, SLC25A3, PSMC1, MRPL18, KRT6A, BAG2, EEF2, HNRNPA0, RPS7, ASPH, FABP5, HSPA1A, FLNB, BTF3, PDAP1, PNO1, SAP30L, MAP1B, ETFB, ACTR3, SLC16A1, DHX16, RPL22, SLC25A10, RPS6, RAB1B, PMPCB, SERPINE2, NHERF2, WDR36, ABCC2, SQSTM1, CALR, FTL, DNAJC10, HNRNPUL2, NCEH1, SART1, ATP5F1C, RPS3, TUBB, HMOX1, ACOT9, HNRNPK, EIF3E, STX4, XRCC5, NFIC, ATP5F1B, SEC63, RPS5, KRT4, PABPC4, CAPN2, MIF, MARS1, NAPA, FLG, FCGBP, RIOX2, ATP7A, EIF4A1, NQO1, EEF1D, DDX3X, KHDRBS1, PDIA4, NOMO1, RAB5C, AP2A1, RPS3A, LRRC47, RPL6, CD151, MRGBP, IGLL5, HCFC1, PRKCSH, MUC6, PUS1, EPRS1, RRAS2, PBXIP1, RPAP3, FKBP11, VAT1, DLAT, RAP1A, RAD21, RPN1, HARS1, SUB1, ECH1, KRT2, DNAJB11, NMT1, PTCD3, RPL8, TMED7, ABCF1, MTIF3, KRT14, HSD17B12, SUCLG1, EIF6, TM9SF3, BCAS2, AP3B1, SERPINB1, RPL24, KPNA1, PHF5A, SCAMP3, MATR3, POF1B, PHB1, EIF3D, PRPF3, RPL31, ALDH3A1, PSMA4, MRPL44, TRMT6, EIF2S3, RPL3, SDF2L1, PIP, GNB1, TFB1M, CKAP4, PPP1CA, SUPT16H, SNX9, ATP5PB, S100A13, CENPV, THRAP3, PCBP1, RBMX, RPL4, SIN3A, STOM, UQCRC2, SQOR, OLA1, MRPL48, HMGA1, HSD17B11, PDIA3, GLG1, SOD1, IDH2, ATP2B1, ALCAM, RPL30, NACA, FGF2, RPS13, PPA2, DSTN, RAD50, BUB3, HRNR, RTCB, ABCC1, CDC42, ATP5MF, RACK1, TOP1, MTREX, DENR, MRPL23, CUTC, AIMP1, ACTB, DDX17, CTNNBL1, ATRX, XRN2, KPNA3, PLOD2, KRT10, PRPF6, PRDX5, CAPRIN1, MCM5, BOD1L1, DTX3L, SARS2, OPA1, NME1, GLRX3, HINT2, SF3B2, TAPBP, CRYZ, AKR1C3, RIGI, HSPA5, VMP1, HNRNPM, CHLSN, CD59, PDHA1, COTL1, MRPS22, MICU1, SERPINH1, RPL11, EPB41L2, HNRNPL, SDCBP, KLHDC4, HAL, PCBP2, PRPF8, DBN1, AP2A2, MYL12A, CPSF7, CCT2, IBA57, NSDHL, PSMA1, GTF3C3, FARSB, SLC7A5, H1-2, HSPA4, NCAPH, EMC2, ANXA11, LPCAT1, GNB2, EIF3M, PTRH2, HBS1L, PA2G4, SPR, HDLBP, POLDIP2, HLA-A, FLII, POGZ, CERS2, NUCLEOLIN, RPS17, SEC22B, EEF1A1, SMARCE1, MUC19, KPNA4, NUDT21, RRP12, RPS15, GPD2, GSTP1, SRSF3, SMC3, IMMT, NARS1, CHCHD3, TRIP12, UHRF1, DNPEP, SPRR1B, RPS27, COMT, ABLIM1, SRSF2, SEC11A, AIDA, TMED3, MRPL1, EIF4A3, PDXK, RPL12, NLN, UACA, EIF4G1, HNRNPR, TGM2, S100A10, RBM10, TLN1, ANXA1, TXNRD1, SPTBN1, RPN2, KIF4A, PCNA, PARK7, FKBP4, PDCD6, TALDO1, NUCB2, TRIM25, VRK2, PGD, ALDH18A1, GFM1, CSNK2A1, LLGL2, AUH, CCDC47, RBM8A, SART3, VDAC2, SPTAN1, PES1, SMARCC2, PDIA5, DNAJA2, DNAJC1, TAOK1, PNPT1, IDH3B, ZC3H14, MRPL28, NPC2, BLVRB, PSMD3, KIF2A, ZC3HAV1, CFL1, CSNK2B, SMC1A, NPC1, CD63, YWHAQ, FXR1, TRAM1, U2AF2, SFXN1, JUP, ERLIN2, SHROOM2, EIF2S2, RPS4X, MKI67, UNC93B1, UTP4, FLOT2, ESCO2, TPM1, RBPJ, EHHADH, LMNB2, TMTC3, EIF3H, ZFR, DDX5, RRBP1, HTATSF1, TOP2B, MGST1, BASP1, RSF1, THOC6, AKR1B10, OAT, SLC25A1, RPL5, NIPSNAP2, MYO1C, POR, IARS1, RAB21, MID1, AP2M1, POLR1A, SEC61A1, CLIC1, IK, IQGAP1, CPSF6, CRNKL1, SF1, CPNE3, METAP1, CYB5B, B3GAT3, RBBP4, PSMD8, FHL2, AIFM1, APOD, PSPC1, NOLC1, NFS1, ACTN4, EXOSC3, ERH, CHTOP, CD9, MUC5B, AHCTF1, CYFIP1, DNAJC2, DHX15, CNPY2, RAB10, POLR2E, SRP14, CCAR2, MRPL3, NCKAP1, ACADSB, MYH6, ATP2A2, KRT81, EIF5A, AHNAK2, WDR12, ATP5F1A, RAB1A, DDX52, PHB2, NONO, BAX, EEFSEC, MCM4, TPI1, PLRG1, TPM3, ALDH1B1, SF3A1, HSP90AA1, ST13, DKK1, SND1, TCEA1, MYOF, XRCC1, AFG3L2, RPL23A, AZGP1, SF3B3, SDF2, ACAA2, SEMG1, ATP5PD, FAF2, MANF, CTNNB1, TXN, SRP68, RUVBL1, DDX47, AIMP2, FMR1, SEPTIN2, ANXA4, HNRNPF, EIF3A, S100A8, ARRB1, HNRNPH1, PDHB, EIF1AX, HNRNPAB, CPS1, MLEC, MPHOSPH8, KTN1, WDR5, EMD, DDX21, CTSB, VRK1, PRDX3, QARS1, MCM7, ENO1, PLEKHO1, CCAR1, CAND1, HSDL2, PYGM, HMGB1, ATP1A1, YY1, PTGR1, KPRP, SPTLC1, ITGB1, ATXN2L, PSMC3, TOMM70, SERBP1, ARPC3, IGF2BP1, RRP1B, DTD1, DDX39B, DLD, EIF2B4, RPL7, HADH, CCDC124, CTNND1, HNRNPD, RPLP0, RAB7A, LONP1, PSMA6, SFPQ, RPL23, CACYBP, KRT16, HSPE1, WDR48, TAP1, DPYSL2, SRPRB, DNAJC3, PRPF4, LRPAP1, FADS2, PEF1, TARDBP, SDHA, TMEM109, PLCB4, PSMA5, CTNNA1, EIF3K, YWHAG, MTPAP, HSPB1, HADHB, ACTC1, PSMA7, RBM39, GNL3, ATP5ME, EPB41L1, LGALS3, TPR, KMT2A, BSN, LRRFIP1, EIF3B, EIF3I, LGALS1, LGALS3BP, MACROH2A1, AP2B1, HNRNPA3, ADPGK, SNRPE, FSCN1, RFC3, FIP1L1, CTSD, ORC3, PSMC2, EPHX1, SBNO1, POLR1C, ANP32A, SMC4, SRSF9, PSIP1, DYNC1H1, MCM3, PNKP, EEF1A2, FUBP3, MSN, MRPS34, ACTR1A, RPS27A, G6PD, MTFMT, GAPDH, PDLIM1, DCD, DSP, HARS2, CANX, KRT3, HNRNPU, KLK7, TMPO, PRPF19, VAPA, OGDH, PRDX6, RPL9, RFC4, RPL10A, YWHAB, GPI, FLNA, NUMA1, ZNF207, SNRPD2, CCT5, UQCRC1, HADHA, TMED9, GULP1, BAZ1A, EMG1, TRMT61A, DSG1, EZR, ATP5PO, NSUN2, TOP2A, SPRR2A, KRT8, MICU2, PLD3, RPL18, MYO6, CBX3, SPATS2L, CBR1, ARPC2, PIP4K2C, STMN1, MYH9, LMNA, SEC61B, PDS5A, ADRM1, XRCC6, GSN, MFAP1, RPL35A, PGAM1, NAA15, DDB2, CCT7, STT3A, C1QBP, ACTN1, BLMH, PSMB6, FARSA, CMAS, LDHB, PARP9, RPL37A, NUCB1, AGPS, ERP29, MYO18A, HELLS, HKDC1, FUBP1, ANXA2, BSG, DPM1, PPP1R9B, TERF2IP, INF2, PSMB4, ALB, CCT6A, SNRNP200, EGFR, EIF3G, PDIA6, MRPL14, STT3B, PRKDC, RPL22L1, PREB, DECR2, ARL6IP5, PSMA3, MTHFD1, RBM14, CYCS, CSTF3, SMAD2, TMEM106B, PPIF, RPS24, EIF3L, MBOAT7, RPLP2, KPNB1, ADAR, UGDH, DSC1, HAGH, EPDR1, RPS19, YWHAZ, GSR, SCAMP2, RHOG, ZNF609, H2AC7, PSMC5, TRIM28, RPSA, G3BP2, CFL2, CAPZA1, FAU, SNTG1, AKR1C2, PLCD3, KRT17, PRDX4, RAB14, PLEC, CYC1, ILF2, C8orf82, HSD17B10, NCCRP1, LASP1, KRT80, TECR, MESD, HDGFL2, LAMP1, FUS, KRT78, TRMT10C, CAPNS1, GANAB, PKP1, TREX1, PLSCR1, PABPN1, RPL7A, RCC1, FBL, LIG3, TMCO1, ANXA6, TXNDC5, KIF5B, SNRPB, UCHL1, PGRMC2, RNF40, POLR2C, NDUFA10, MRPL43, STAU1, PSMB7, PSMD1, TGM3, LRRC59, HMGB3, GOLT1B, KRT77, ETFA, RBM3, KDSR, GNAI1, SERPINB12, SCFD1, PKM, APMAP, CNP, UBTF, BTF3L4, L2HGDH, ITGA3, CYBA, MCCC2, TRIM21, RFC2, APTX, CKAP5, DDX39A, PRKCA, MECR, EIF3C, PIP4K2A, HNRNPA2B1, CCT4, IARS2, CAPZA2, SERPINB3, RFC1, FTSJ3, CASP14, PGK1, NHP2, TUFM, PSMC4, SEC62, DHX29, MRTO4, TMEM205, LDHA, ECHS1, AKR1B1, EIF5, H2AC1, AK2, RPS11, MRPL39, M6PR, SF3A3, MTDH, DIDO1, LARS1, SRP72, MDH2, CRNN, IDH3A, CEACAM6, VTI1B, ITGA2, RTN4, GPHN, AHNAK, ANXA7, HSPA9, PAF1, SSR4, SYNCRIP, VCP, IFI16, SEC24C, KPLCE, UBXN4, HMGB2, DARS1, EIF3F, NCLN, TUBB4B, DDB1, RNF20, EIF2S1, PIGU, CAPZB, CDC73, PLP2, EEF1E1, MRPS35, LSM4, EIF4E, KRT1, PABPC1, F11R, CYB5R3, EMC1, FXR2, TOMM40, MDH1, FAM120A, ALDH3A2, PSMD12, CCT3, KRT7, PTBP1, REEP5, UBA1, SNRPF, SSB, GOT2, SF3B1, APOL2, RPP14, PGRMC1, RDX, TRAP1, HNRNPUL1, H2BC3, PIGK, IGF2BP3, ACO2, CAVIN2, ZNF787, SSBP1, ELAVL1, S100A11, PUF60, TUBA4A, SRGAP2B, PACSIN2, ATIC, P4HB, NAA10, LBR, GTF3C4, ACLY, SUZ12, EIF5B, SCD, PLEKHA6, ABCD3, ACAT1, RAB11FIP5, PPIA, SLC3A2, HS2ST1, LYZ, SMU1, HACL2, WDR55, ARF5, HACD3, KRT19, SRSF1, RARS1, H2AC4, RPL17, LMO7, LRRFIP2, TCP1, HSP90B1, DDX23, CUL4B, PSMD6, SURF4, S100A6, HSPD1, SF3A2, RUVBL2, RPL38, ECI1, TUBA1C, AGR2, SSR3, RRAS, SBSN, WARS2, MSH6, RPL15, MYO1B, KRT24, SOD2, TFAM, HSP90AB1, STIP1, FKBP1A, CHID1, HNRNPC, DNAJA3, AHSG, ARF1, CLPTM1, CAVIN1, UFL1, LPGAT1, TOR1AIP1, CORO1C, LRPPRC, TFRC, DKC1, EEF1G, KHSRP, GSDMA, PRC1, VIM, PMPCA, G3BP1, SNRPD1, GTF2F1, GDI2, ARPC1B, CHAF1B, MCM6, ABCF2, USP7, GNAS, RPS16, CPT1A, KRT18, CLPX, SFN, NIPSNAP1, SGPL1, RPL14, PRPF31, RPS28, SHANK3, RAB13, ERP44, RPS10, PEX11B, EXOSC6, HM13, ACADVL, ESYT1, RPS15A, PFKP, POLR1E, WDR44, EIF2D, DNAJA1, ME2, MRPL21, ERCC3, RALA, SRPRA, FH
Column: pbio.3001934.s007.xlsx-c-HGNC

Paper: PMC9815647 (part 1 of 2)
